Gene lists read by software from the paper's tables and supplementary files (Rummagene). Names were converted to human gene symbols, whatever the organism studied; row order is not kept.

Genes (5): C4A, C3, C5, C2, C6
Column: Data_Sheet_1.PDF-9-Item

Paper: PMC13660360
